Paper: PMC5511218
Source: Rummagene, which extracts columns of genes from supplementary tables. Genes are given as human symbols even where the study used another organism, and not in the table's order.

Column: 41598_2017_Article_5880.nxml--Gene
Caption: II (TaKaRa Bio Inc., Ohtsu, Japan) for measuring rat iNOS, SOD, GST, CAT, p53, HO-**1**  Name and accession number of the target genes, listed together with the sequences of the specific primer pairsiNOSSODGSTCATp53HO-1IL-1bTNF-aNF-kBVEGF-AGAPDH
Genes (6): CAT, GAPDH, HMOX1, NFKB1, SOD1, TNF
